Gene lists read by software from the paper's tables and supplementary files (Rummagene). Names were converted to human gene symbols, whatever the organism studied; row order is not kept.

Genes (767): ABAT, ABCA1, ABCB1, ABCD1, ABHD3, ABTB1, ACADM, ACAP1, ACP5, ACTG1, ACTN4, ACTR3, ADA2, ADAM12, ADAM28, ADAM8, ADAMTS12, ADAMTS3, ADCY9, ADGRE1, ADGRE3, ADRM1, AHCYL1, AHCYL2, AHNAK, AHSA1, AICDA, AIF1, AIM2, AKNA, AKR7A3, AKT3, ALCAM, ALDH1A2, ALDH3A2, ALDH9A1, ALOX15, AMPD2, AMT, ANK1, ANKRD22, ANXA5, APOBEC3A, APOL3, AQP3, AQP9, ARHGAP10, ARHGAP15, ARHGAP25, ARL1, ASB2, ASGR1, ASGR2, ATIC, ATM, ATP10D, ATP5F1A, ATP5F1B, ATP5MG, ATP6V1A, ATP6V1B2, AXL, B3GALNT1, B3GALT2, B3GAT1, BACH2, BASP1, BBS12, BCL11B, BCL2, BCL2L1, BCL6, BIRC3, BIRC5, BLK, BMI1, BRIP1, BST1, BST2, BTN2A2, BTN3A2, BTNL8, BZW2, C1GALT1C1, C1QB, C1QC, C1orf162, C1orf54, C2CD4A, C2CD4B, C3AR1, C5AR2, C5orf15, CA2, CALD1, CAMTA1, CAPG, CAPZA1, CARD8, CASP3, CASP5, CASQ1, CAVIN2, CBX6, CCDC88A, CCL1, CCL13, CCL14, CCL18, CCL20, CCL21, CCL23, CCL26, CCL3L1, CCL3L3, CCL4, CCL5, CCNA1, CCNA2, CCNB1, CCR2, CCR5, CCR7, CCR9, CCT6B, CD101, CD109, CD14, CD151, CD160, CD180, CD19, CD1D, CD2, CD200, CD207, CD209, CD22, CD27, CD300E, CD300LB, CD300LF, CD302, CD33, CD36, CD37, CD38, CD3D, CD3E, CD3G, CD4, CD40, CD47, CD48, CD52, CD53, CD55, CD59, CD6, CD63, CD68, CD69, CD7, CD70, CD72, CD79B, CD83, CD84, CD86, CD8A, CD96, CDA, CDC25C, CDC5L, CDC7, CDH2, CDH3, CDHR1, CDK5, CDK5R1, CDKN3, CEACAM3, CEACAM8, CEBPA, CENPF, CETN3, CFHR3, CFL1, CFLAR, CFP, CHRM3, CHST12, CHST15, CLCN5, CLEC10A, CLEC17A, CLEC1A, CLEC4A, CLEC4C, CLEC5A, CLEC7A, CLEC9A, CLIC2, CLIC3, CLTB, CMA1, CMKLR1, CNPY3, CNPY4, CNR1, CNR2, COL23A1, COL4A1, COL4A4, COL5A3, COX7A2L, CPA3, CPM, CR2, CREB1, CREB3L4, CREB5, CRTAM, CRTC2, CRTC3, CRYBB1, CSE1L, CSF1, CSF1R, CSF2, CSF2RA, CSF3R, CSNK2A2, CSRP2, CSTA, CSTB, CTBS, CTPS1, CTSD, CTSG, CTSS, CTSZ, CXCL1, CXCR1, CXCR2, CXCR4, CXCR6, CYBB, CYLD, CYP27A1, CYP27B1, CYRIA, CYTH1, DAB1, DAB2, DACH1, DAPK1, DAPK2, DAPP1, DARS1, DAXX, DAZAP2, DBNL, DCAF12, DDX17, DDX55, DEPDC5, DGKH, DHFR, DLC1, DLEU7, DLL4, DNAJC12, DOC2B, DOCK9, DPP4, DPYD, DRC2, DUSP14, DUSP2, DUSP6, DYNLL1, DYRK2, EGR3, EIF1, EIF3M, EIF4A1, ELMO2, ELMOD3, EMP1, EMP3, ENC1, ENG, ENPP1, ENTPD5, ERBB3, ESCO2, ETS1, EVI5, EXO1, EXOC6, EXOSC9, EZH2, F11R, F12, F13A1, FABP1, FABP5, FADD, FASLG, FBXO30, FCAR, FCER1A, FCER1G, FCGR1A, FCGR2A, FCGR2B, FCGR2C, FCGR3A, FCGR3B, FCN1, FCRL1, FCRL2, FCRL3, FCRL4, FCRL5, FCRL6, FCRLA, FERMT3, FES, FFAR2, FGF18, FGF2, FGF7, FKBP4, FLT3LG, FN1, FOSB, FOSL1, FOXP3, FPR1, FPR2, FRAT2, FRMD4A, FST, FSTL1, FTL, FUCA1, FURIN, FUT4, FUT5, FYN, FZD2, FZR1, GAB3, GABARAP, GASK1B, GATA2, GATA3, GATM, GBP3, GDE1, GEMIN6, GFPT2, GIPR, GLIPR1, GLS2, GLUD1, GM2A, GMPR, GNAI1, GNG7, GNLY, GPR137B, GPR18, GPR183, GPR25, GPR27, GPR65, GPRC5C, GPSM3, GPT2, GPX1, GRB2, GREM2, GRIN1, GSS, GSTA4, GUSB, GZMA, GZMH, GZMK, GZMM, HAL, HAPLN3, HAVCR1, HDAC9, HDC, HDGFL2, HELLS, HEY1, HIGD1A, HIVEP2, HK3, HLA-DMB, HLA-DOB, HLA-DPA1, HLA-DPB1, HLA-DQA1, HLA-DQA2, HLA-E, HNMT, HOXA1, HRH1, HS2ST1, HS3ST1, HSD11B1, HSPA4, HSPA6, HSPB6, HTR2B, HUNK, HVCN1, IARS1, ICAM2, ICAM3, IDH3A, IFI16, IFITM2, IFT80, IGF1, IGF2, IGFBP5, IGSF6, IKZF1, IL10RB, IL12A, IL17A, IL17C, IL17F, IL17RA, IL17RC, IL17RE, IL18BP, IL1RN, IL21R, IL23A, IL26, IL2RB, IL32, IL34, IL3RA, IL4R, IL5RA, ILDR1, INKA2, INPP5F, IRAG2, IRF1, ISM2, ITGA2B, ITGA4, ITGA9, ITGAL, ITGAM, ITGB1, ITGB2, ITGB4, ITIH2, ITK, IVNS1ABP, KANK2, KDM4C, KIF11, KIR2DL1, KIR2DL2, KIR2DL3, KIR2DS1, KIR2DS2, KIR2DS4, KIR2DS5, KIR3DL1, KIR3DL2, KIRREL3, KLF5, KLHL21, KLHL7, KLRC1, KLRF1, KLRG1, KNTC1, KRT23, KRT80, KRT86, L1CAM, LAIR2, LAMC1, LAMP2, LAMP3, LCK, LCORL, LDB3, LGALS1, LGMN, LILRA5, LILRB5, LIME1, LIPA, LMNB1, LONRF3, LRP1, LRRC32, LRRC42, LSP1, LST1, LTC4S, LTK, MAGED1, MAK, MAN1B1, MAPK7, MARCKSL1, MARCO, MBP, MC5R, MDH1, METRNL, METTL21A, MFAP3L, MGAM, MICA, MICAL3, MICB, MINPP1, MLST8, MMD, MMP12, MMP15, MMP25, MNDA, MOCOS, MPL, MPZL1, MRC1, MS4A1, MS4A2, MS4A6A, MSRB1, MYC, MYL6B, NAA16, NCAM1, NCF1, NCOA4, NCR1, NCR2, NDUFB9, NEFL, NFATC2IP, NFKBIA, NIBAN3, NKG7, NME8, NOL11, NOS2, NOTCH3, NPL, NR4A3, NRP1, NRP2, NTRK1, NUCB2, NUF2, OFD1, OGT, OSBPL1A, P2RX5, P2RY10, P2RY14, PARVG, PDCD1, PDCD1LG2, PDCD6, PDE4B, PDE6C, PDGFRL, PDIA4, PDPN, PELO, PGGHG, PHLDA1, PHRF1, PIK3IP1, PILRA, PKD2L2, PKM, PLA2G4A, PLAU, PLEK, PNOC, PNPLA6, PORCN, PQBP1, PRC1, PRDX1, PROK2, PRSS23, PSAP, PSAT1, PSMC4, PTGDR2, PTGER2, PTGES2, PTGIR, PTGS1, PTGS2, PTRH2, RAB1A, RAB27B, RAB38, RAE1, RAET1E, RALB, RARA, RBMS3, RCSD1, RDX, REPS1, RETNLB, RETREG1, RGS1, RGS16, RHOA, RNASE2, RNASE3, RNF125, RNF128, RNF141, RPL37A, RPS24, RPS7, RPS9, RRAGD, RRP12, RTKN2, RUBCN, RUNX2, RYR1, S100A12, S100A4, S100A8, S100A9, SAMSN1, SAV1, SCG2, SDCBP, SEC14L1, SELE, SELL, SELP, SERTAD2, SETD7, SFXN3, SH2D6, SH3KBP1, SIGLEC1, SIGLEC10, SIGLEC14, SIGLEC5, SIGLEC6, SIGLEC7, SIGLEC8, SIGLEC9, SIK1, SIRPA, SIRPG, SIT1, SKAP1, SLA, SLAMF9, SLC15A3, SLC18A2, SLC25A37, SLC35B3, SLC6A4, SLC7A7, SMAD4, SMCO4, SNURF, SORL1, SOX5, SP100, SPCS3, SPIB, SPP1, SRA1, ST3GAL6, ST8SIA4, STAB1, STAC, STAP1, STAT5A, STAT5B, STEAP4, STX4, SYNM, TACSTD2, TAGAP, TAL1, TBX21, TCL1A, TEX264, TFEC, THBD, THUMPD2, TIGIT, TIMM13, TIPIN, TLR8, TLR9, TMBIM6, TMED2, TMPRSS3, TNFAIP2, TNFRSF10C, TNFRSF11A, TNFRSF17, TNFRSF1A, TNFRSF6B, TNFSF14, TNIP2, TOGARAM2, TOX4, TPK1, TRADD, TRAF1, TRAF3IP2, TRAT1, TREM1, TREM2, TREML1, TREML4, TRIB2, TSLP, TXNIP, TYRO3, UBA52, UBASH3A, UBD, ULBP1, UPK3A, UPP1, UQCRB, USP9Y, VCAM1, VIM, VNN1, VNN2, WIPF1, WNT5B, XPO6, XRCC6, YBX2, ZAP70, ZCCHC2, ZCRB1, ZEB2
Column: Table2.XLSX-Table_S2-Metagene
Caption: Click here for additional data file

Genes (28): ADORA2A, BTLA, CD160, CD200, CD200R1, CD27, CD276, CD28, CD40, CD40LG, CD44, CD48, CD70, CD80, CD86, CTLA4, HAVCR2, ICOS, ICOSLG, KIR3DL1, LAG3, LAIR1, NRP1, PDCD1, TNFRSF14, TNFRSF18, TNFRSF4, TNFRSF9
Column: Table2.XLSX-Table_S3-Gene_sets_for_immune_checkpoints
Caption: Click here for additional data file

Genes (15): HLA-A, HLA-B, HLA-C, HLA-DMA, HLA-DMB, HLA-DOA, HLA-DOB, HLA-DPA1, HLA-DPB1, HLA-DRB1, HLA-DRB4, HLA-DRB5, HLA-E, HLA-F, HLA-G
Column: Table2.XLSX-Table_S4-Gene_sets_for_human_leukocyte_antigen_HLA_molecules
Caption: Click here for additional data file

Genes (17): ALKBH5, CBLL1, ELAVL1, FTO, HNRNPA2B1, HNRNPC, LRPPRC, METTL14, METTL3, RBM15, WTAP, YTHDC1, YTHDC2, YTHDF1, YTHDF2, YTHDF3, ZC3H13
Column: Table2.XLSX-Table_S5-Gene
Caption: Click here for additional data file

Paper: PMC9723249
